Paper: PMC13629036
Source: Rummagene, which extracts columns of genes from supplementary tables. Genes are given as human symbols even where the study used another organism, and not in the table's order.

Column: v1.xml-Table_9-ID; 12870_2026_8826_MOESM1_ESM.docx-5-Marker_ID
Genes (7): KRT10 KRT7 KRT3 KRT4 KRT5 KRT9 KRT1
